Paper: PMC9712114
Source: Rummagene, which extracts columns of genes from supplementary tables. Genes are given as human symbols even where the study used another organism, and not in the table's order.

Column: 41586_2022_5249_MOESM9_ESM.txt--gene
Caption: HGSC genomes were newly sequenced for this study and combined with published HGSC12,30–32 and TNBC3,18,33–3**5**  Gene mutation enrichment in bulk sequencing meta-cohort mutation signature strata
Genes (44): PTCH1, MEN1, RECQL, ATM, ATR, NF1, MLH1, BRCA1, PTEN, PALB2, PIK3CA, BAP1, EPCAM, FLCN, NF2, MSH6, BRCA2, PMS2, RB1, MSH3, MRE11, NTHL1, DICER1, SMAD4, TSC2, BRIP1, CDKN2A, APC, RNF43, TSC1, SMARCA4, CHEK2, POT1, SDHC, KRAS, HOXB13, CDK12, TP53, BARD1, AKT1, MSH2, CCNE1, CDH1, AXIN2
